Paper: PMC13742893
Source: Rummagene, which extracts columns of genes from supplementary tables. Genes are given as human symbols even where the study used another organism, and not in the table's order.

Column: SMLL-22-e75537-s001.docx-0-
Genes (127): A1BG A2M ACAN AFM AGT AHSG AMBP APOA1 APOA2 APOA4 APOB APOC1 APOC2 APOC3 APOC4 APOD APOE APOF APOH APOL1 APOM ATRN AZGP1 C1QA C1QB C1QC C1R C1S C2 C3 C4A C4B C4BPA C4BPB C5 C6 C7 C8A C8B C8G C9 CD5L CELSR2 CFB CFH CFHR1 CFI CFP CHMP4A CLU CNDP1 COMP CP CRP DCD DNAJC13 F10 F12 F13A1 F2 F9 FCN3 FGA FGB FGG FLG FLG2 FN1 GC GSN HABP2 HBA1 HBB HP HPR HPX HRG HRNR ITIH1 ITIH2 ITIH3 ITIH4 JCHAIN KLKB1 KNG1 KRT1 KRT10 KRT2 KRT5 KRT9 LBP LCAT LGALS3BP LPA LRG1 LUM MYO5A OPTN ORM1 ORM2 PCSK9 PGLYRP2 PLG PON1 PROC PROS1 PROZ RBP4 SAA4 SELENOP SERPINA1 SERPINA10 SERPINA3 SERPINA6 SERPINC1 SERPIND1 SERPINF1 SERPINF2 SERPING1 SPP2 SUSD2 TF THBS1 THBS4 TMEM198 TTR ZNF554
